Paper: PMC6543684
Source: Rummagene, which extracts columns of genes from supplementary tables. Genes are given as human symbols even where the study used another organism, and not in the table's order.

Column: 12881_2019_813_MOESM1_ESM.xls-CHD7_ChenXiang_query_Report_Fil-Unnamed_1
Caption: In this study, filtered variants’ information of **1**  Table S1. Filtered variations of 12 patients. (XLS 552 kb)
Genes (1052): SAMD9 S1PR2 SLC26A9 PIKFYVE GJB2 CCBE1 GAA ARNT2 OBSL1 TOP1MT KRT9 FLNC REEP6 PEX16 F7 ABCG8 MAGEL2 ATR RAB3GAP2 SI SACK1H HPS5 KIF22 SKI KIF1A PDLIM3 LARP7 COL6A1 SPTLC1 SYNE1 COL8A2 COL5A2 NNT ITCH LPL SLC7A4 LIFR SLC22A9 UNC13D SCNN1B MYBPC2 GP1BA GOSR2 UBR2 SHROOM1 PER2 POMGNT1 CACNA1C PPP2R1B DSP GDF5 STRA6 RSPO4 DBH SMARCB1 SYT15 EYS LMNA GLE1 IDUA TECTA CASQ2 UBTF ARG1 CEP152 NOC4L INSR GCK ZFYVE26 MYO18B ATXN2 ASTN2 EFHC1 SLC6A17 SRPK3 CHRNA4 TMEM43 BRCA1 SLC2A9 UROD FMO3 SLC38A8 AIMP1 NPHP1 IL7R MUTYH SHH C1QTNF5 LHB DSG1 PRPF8 AGXT ZAN SLC22A5 MYO5A CCDC40 TET2 TWIST1 PAX2 SKA3 DNAH11 OR2S2 SCN9A VPS13B DHCR24 PTCRA TF ARID1A SEPTIN9 ATN1 NCOA3 ZMPSTE24 POLA2 ZNF469 DDX49 BMPR1B SLC25A13 NF1 PLCE1 PDZD2 AGPAT2 TCIRG1 ELP3 CACNB2 ADGRV1 DEAF1 HOGA1 MTR NCOA5 SIX6 ADAMTSL4 EPHA2 DCC MYOM1 OSBPL1A ARSB ITGA8 LIPC FAM20C F5 ASXL3 ZBTB40 GJB6 LRP8 NEK10 LILRB1 SKIC3 MMUT HR PLG POLG SPTBN5 PCDH15 VCAN LDLR KRT13 SLC49A3 KBTBD13 GFI1 RXFP2 GNPTAB FYCO1 CHRNG MCF2 HELZ2 OPN1SW SURF1 PLCG2 PLAT HACD1 ZNF737 GRIP1 GRIN2C CHD7 FRAS1 CAMLG CYP19A1 ALG9 ACAN RET ENTPD1 ABCD4 DHX57 IRF2 TTC21A IGFN1 SMPD1 CORIN CIMIP2A ATM SPTA1 KRT5 KIAA0040 KNL1 IGF1 DMGDH OR2T1 PGAM2 MTHFR XPNPEP1 SCAPER ACACA OTOGL OSMR ABL1 MAMLD1 SETBP1 ANKRD26 TACO1 WDR19 DDOST WNT10B SMARCA2 EYA4 PTPRO GZF1 ROR2 ATXN1 DCLK2 FRG1 NDST1 UBE2F ARHGEF12 DENND5B SPEG MCPH1 TUBA8 KMT2B TMPRSS3 DDC RPGRIP1 KRT74 TRPV4 ITGB5 STK11 TP53I13 DST SLC7A9 F13A1 BEST1 KIAA1614 NDUFA10 AGTR1 FCGR2A CHST6 TTN CYBB NAGLU ATP7B CAT PKHD1 SLC1A4 DBT PHGDH PCNT LAMC3 JPH3 FZD6 TMC1 COL4A4 PCDHGA2 LONP1 MTO1 WNT10A GPR158 SLC39A13 KMT2D WDR72 CEP41 KLF11 SYNE2 NEFM XDH ANK2 LYST RIC3 GBA1 BLM NHEJ1 STXBP2 TUBB8 CDK5RAP2 CFTR ATP2A1 SLC24A5 MYOT COL18A1 HOXA1 EDN3 LAMA3 CNOT1 SEMA4D LTBP4 FN1 CDK11A ZNF423 ELANE CFI UVSSA PLEKHG2 DHX36 SERPINC1 ELF4 SHANK3 SLC6A3 KANK1 FLNA MYO15A NUP62 C8G TIMELESS DSG2 CD19 CEBPA WDR36 MPZL2 SBF2 FANCA ABCA4 ATP6V0A2 FANCL CEP164 KAT6A ZNF19 UNC80 PIK3IP1 CDON SDHB CHRNB1 RP1L1 CTC1 VIPR2 ALOXE3 THBS2 DNAJB2 TRPM1 FLG FGF12 CFAP251 PRKDC LCT DOCK1 CEL WFS1 TTC21B MKI67 GNE LHX3 MYH6 ARAP1 GPSM2 AHI1 GJA5 BAG3 ENPP1 PMS2 HLA-DRB5 AHNAK2 SLC45A2 VPS41 HSPG2 ASCC3 RGS9 TARBP1 ZNF559 HMOX1 IFT140 PRSS21 TGIF1 HYCC1 NDUFS4 ELP1 NPC1 SPTBN4 NKX2-3 CD36 PTGIS DPY19L1 FBP1 GSR DGUOK USH1C PRRT2 MMP21 HTT CARD14 FOXC2 PRSS56 NEB EIF4G1 KIF1B BPTF AVP COL1A1 SOX17 ERCC5 AMH NEU3 NISCH ROM1 C7 ABCB1 ROBO3 PTPRC EVC2 GBA2 IGHMBP2 DDX11 FREM2 OGDH LPIN2 SPTAN1 TMEM98 ATMIN STOX1 FOXC1 SPG7 NPHP4 OTOG PKD1L2 SCRIB MYO7A MYL2 NCLN ASH1L DCHS2 CRB1 CITED2 FUCA1 CRYBB1 KCNV2 HADH FRY FAM20A UPB1 RAD54L AMPD1 FAN1 DNAH3 SH3TC2 GJB4 SLC24A1 COL2A1 ALAD RAX2 INF2 RIPOR3 SLITRK1 IGF2 SIGLEC1 KRT18 LDB3 PRODH2 PHKB FLNB MEFV IFI44L CCDC159 SETD5 ARHGEF16 BBS4 MYBPC1 POP1 BIN1 GGCX ECE2 AMPD3 F12 PRICKLE1 KCNQ4 APOB ADAMTS2 NSD1 SPTB GUCY2D CEP170 ASB10 JAG1 RELN SMC4 GLIS3 CPEB2 MMP13 PEX6 OPTN MYOF DIAPH1 ITGA3 PIK3CD DOCK6 TSC2 FLT3 KLKB1 LDLRAD2 MN1 SMAD6 CACNB4 IGLL1 EML6 PHRF1 SOD1 NALCN TET1 COL17A1 PAX8 SRPX2 ANTXR2 COL6A5 CILP2 ALG3 MYCN APP TEX15 PDE8B RYR3 RDX MYO5B CPAMD8 TYK2 MLF1 TEAD1 BRIP1 ACADSB ERV3-1 HCFC1 CHAD FZD10 LRBA MAPK13 OPHN1 HMCN1 RBP3 SAG SEC63 SYMPK VPS13C SHANK2 HGSNAT NBEAL2 RORA NOP14 SETDB2 PTPN2 TREH APOA5 SLC26A3 KIF26A GALC SLC37A4 HAP1 COL7A1 GALT TEX36 ORC4 TRIM58 GPR179 PDE3A RAPSN COL6A2 SLC25A5 TUBGCP6 TGM1 CPLANE1 C8A AXIN1 GPR68 LIG4 FTSJ3 DNAJB13 GNAS NKX3-2 STK31 SLC22A12 PKLR EGLN1 MYH8 PEX1 JMJD1C SCN5A SHANK1 VPS37A MANBA MBD6 ANK1 KDM6A COL4A5 AMBN SLC6A19 PHKG2 ACTRT3 COL4A3 USH2A GSN PDE11A TRPM6 ESCO2 C1QTNF2 CYP2D6 HSD3B7 DYNC1H1 FUS MYOC COL1A2 EP400 PEX5 NLRP1 RB1 TTC36 GRM6 VDR ZRANB3 PAPSS2 CEACAM16 RFXANK FIGLA G6PC1 CDH1 LAMC2 NDE1 NTRK1 COL12A1 COBLL1 VPS13A MYH11 LRRK1 XIRP2 ESRRB ALS2 BRCA2 SLC6A5 SLC33A2 ADNP TUBB1 ZFHX3 ABCC8 MIB1 AGK SACK1C EIF2B4 STUM SCN4A COL6A3 RERE MLH1 DDR2 DVL1 E4F1 IFNGR2 DNAH5 DNMT3B LILRA2 TJP2 ILDR1 GOLGA8H LRP5 H2BW2 GH1 FSCN2 ZZEF1 CYP7B1 NPHS1 TRPM4 PTPRQ ITPA ABHD12 RHD IL17RA DCHS1 SEL1L DPP6 KLHDC4 TMC6 DCX EFCAB13 SCN11A PLIN1 RP1 ZFPM2 FLVCR1 PLEKHH2 LYG1 AASDH ACSF3 CFAP69 ZNF804A SPTBN2 LRP1B WHRN TRIM32 PPFIA1 RNASET2 SNAP29 ZNF81 CLCN2 GCNT2 DOCK8 IGF1R HPS3 CACNA2D4 NR3C2 ARHGEF10 COG4 CBX2 UBIAD1 MYBPC3 DCST2 PKD1 MLC1 ECPAS POMT1 MYH15 TPI1 TMPRSS13 THRA MASP2 USP9X AP3D1 TTC8 NIPA1 MSH2 GRM1 NOBOX GPHN CHRNB2 MYO3A CCDC78 SETD2 ACAD9 AGRN MMP1 PRX NR2E3 CUL7 SACS LAMA1 PCCA IL36RN DBI CEP135 SLC25A15 NPR2 RYR1 PANK2 MCC PALB2 MYOZ1 RYR2 CTU2 PI4KA TNNT1 ACADS ABCA12 CYP1B1 UMODL1 TBCD TSPAN7 QSOX1 ITGB4 MYT1L HIVEP2 NUP160 CCDC88B HOXA11 IREB2 CUBN GUCY2C DNAAF1 MYH7 EPHB4 PLCB4 GNPAT HYLS1 SLC16A12 NANS GIGYF2 NPRL3 BBS12 RNASEL SLC29A3 RASSF4 DLEC1 AP4E1 GP9 ADAMTS13 CRTAP PRG4 GNRHR SGCD DYNC1LI2 FSIP2 PDXDC1 HCN2 ACE ZEB2 ITGB3 COG8 HADHA GRK4 TMX3 SOX10 ALMS1 TAMALIN PSAP BSCL2 LAMA2 SAMD9L EP300 MYH7B CRBN ZDHHC5 SLC12A4 KIF11 PBRM1 BCR MED17 EDNRB OCA2 ADGRG4 DSPP NBAS RTKN2 C1S VAX2 NPHS2 AMN ICOSLG NME8 CLCF1 SRCAP B4GALT7 HNF1A COL11A1 SLC26A2 TYRP1 CMPK1 SP7 TRIO TBP LRPPRC PRKCA SPG11 TNFRSF13B EIF2AK3 KIF21A ETFB ALG13 CNGB3 ZFP30 DGCR2 CFHR5 DUOX2 CNTNAP2 RIMKLA CD4 ITGA7 DAG1 TH FNIP2 NEK1 CYP2C9 CP DDRGK1 NEBL CORO7 CACNA1A IL12RB2 EPB41 PPP2R2B CHD2 F8 CLIC2 UGT1A1 MESP2 PLOD3 CHEK2 PHOX2A SLCO1B1 TCN2 ABCC6 FBXO7 MNX1 PSEN2 MAMDC4 GRIN2A GATA2 CC2D1A SLC20A2 CDH3 TBX1 XPA RTTN SQSTM1 PRKAR1B TG BOC D2HGDH KIF7 SCARF2 LRP2 RADIL OBSCN NOX1 L1CAM SWAP70 CASP10 TFAP2B RECQL4 NOTCH3 DYSF NDUFA11 ATP2A2 FDPS MOGS TCTN2 DIP2B NOTCH1 TRPV3 SMARCA4 ZNF98 LHCGR RLBP1 RIMS1 SLC9A3 ACO2 FOXN1 PLOD1 TRIOBP LRRK2 FREM1 MYH2 SERPINA12 LMX1B BSND IFNB1 NPHP3 ALDH3A2 PIGN BTD PCDHA1 MED13L POLR3A DYNC2H1 CUL2 CATSPER1 PKD1L1 PNPLA2 CTNS DICER1 PLEC ANKRD23 AASS CAV3 TRMU CSF2RB ZFYVE27 PINK1 PNKP EXT2 RASSF1 SLC26A4 ORAI1 PAH VCL MPZ GORASP1 LRTOMT IL10RA HSPA4L NKX2-1 SPAST TLR4 FBN2 ITGA6 APOE ACVRL1 AR SEC23B PTPN23 LILRB2 SMG5 POLA1 VSX2 CCDC170 NF2 EML2 TPO ABCC9 ATXN7 ADARB2 ARX NDN HCK CEP290 PRODH DOCK10 COPA TRIP11 PMFBP1 POR KCNH6 COLEC11 MYO16 VWF PROP1 ATPAF2 NEXN DNAAF5 COL9A1 GLYCTK KCNAB1 RETREG1 LRCH1 ASPM CYP4V2 EYA1 RBM10 STAR RAI1 KCNA10 FAM120B CTNND2 ALDH18A1 JAM3 KMT2C GALNT3 ANLN CFAP43 PROC PKD1L3 TDP1 LCA5 MAP1B GATA4 CNGB1 RNF168 WDR35 ARID1B SLC4A1 RUNX2 MMP8 MKKS CREBBP BCL11A P3H1 MEN1 UQCRB IMPG2 COQ8A ZC3H14 CDH23 HYDIN RAB3GAP1
